Gene lists read by software from the paper's tables and supplementary files (Rummagene). Names were converted to human gene symbols, whatever the organism studied; row order is not kept.

Genes (14): CCL2 CCL5 IL10 IL13 IL15 IL1RN IL2 IL4 IL5 IL6 IL7 IL9 TNF VEGFA
Column: ji2100308.nxml--Cytokine

Paper: PMC8611197
